Paper: PMC9481549 (part 3 of 8)
Source: Rummagene, which extracts columns of genes from supplementary tables. Genes are given as human symbols even where the study used another organism, and not in the table's order.

Column: 41598_2022_19958_MOESM4_ESM.xlsx-9_All_prot_Emb_vs_EV-All_prot_embryo_2248
Caption: least 50% of the miRNAs in the UF are packed in uEVs (Supplementary data **S4**)  Supplementary Information 4
Genes (2071): A1BG, A2M, A4GALT, AAAS, AACS, AAMP, AARS1, AASDHPPT, AASS, ABAT, ABCB10, ABCE1, ABCF1, ABCG2, ABHD14A, ABHD14B, ABRACL, ABRAXAS2, ACAA1, ACAA2, ACACA, ACADM, ACADVL, ACAT1, ACAT2, ACBD3, ACLY, ACO1, ACO2, ACOT13, ACOT7, ACP1, ACP5, ACP6, ACSF2, ACSL3, ACSL6, ACSS1, ACSS2, ACSS3, ACTB, ACTBL2, ACTC1, ACTG1, ACTL6A, ACTN1, ACTN4, ACTR1A, ACTR2, ACTR3, ACTR5, ACY1, ADAM15, ADAMTS1, ADD1, ADIRF, ADK, ADPGK, ADSL, ADSS2, AEBP1, AFG3L2, AGA, AGFG1, AGK, AGPAT2, AGPS, AGRN, AHCY, AHCYL2, AHNAK, AHSA1, AHSG, AIF1L, AIFM1, AIMP1, AIMP2, AIP, AK2, AK3, AKAP13, AKR1A1, AKR1B1, AKR7A2, ALAD, ALB, ALDH16A1, ALDH18A1, ALDH1A1, ALDH2, ALDH3A2, ALDH6A1, ALDH7A1, ALDH9A1, ALDOA, ALDOC, ALYREF, AMDHD2, AMT, ANGPTL6, ANKMY2, ANP32A, ANP32B, ANP32E, ANXA1, ANXA11, ANXA2, ANXA3, ANXA4, ANXA5, ANXA6, ANXA7, AP1B1, AP1G1, AP1M2, AP2A1, AP2A2, AP2B1, AP2M1, AP3B1, AP3D1, AP3M2, APEH, APEX1, API5, APIP, APMAP, APOA1, APOE, APOO, APRT, AQP5, ARCN1, ARF1, ARF4, ARF6, ARFGAP2, ARFIP1, ARHGAP1, ARHGAP18, ARHGDIA, ARHGEF2, ARHGEF9, ARL1, ARL15, ARL2, ARL3, ARL6IP1, ARL6IP5, ARL8B, ARMC10, ARPC1B, ARPC2, ARPC3, ARPC5, ARPC5L, ARSK, ASNS, ASPH, ASPSCR1, ASS1, ATAD1, ATG3, ATIC, ATL2, ATL3, ATOX1, ATP12A, ATP1A1, ATP1A2, ATP1B1, ATP1B3, ATP2A2, ATP2B3, ATP5F1A, ATP5F1B, ATP5F1C, ATP5F1D, ATP5F1E, ATP5ME, ATP5MF, ATP5MG, ATP5MK, ATP5PB, ATP5PD, ATP5PO, ATP6AP2, ATP6V0A4, ATP6V0D1, ATP6V1A, ATP6V1B1, ATP6V1B2, ATP6V1C1, ATP6V1C2, ATP6V1D, ATP6V1E1, ATP6V1E2, ATP6V1G1, ATP6V1H, ATXN10, ATXN2L, AUP1, B2M, B3GAT3, B3GNT7, B4GALT1, B4GALT3, B4GALT4, B4GALT5, BABAM2, BAG6, BASP1, BAX, BCAM, BCAP31, BCAS2, BCAT2, BCCIP, BCKDHA, BCKDHB, BCL2L13, BCOR, BDH2, BEST1, BIN1, BLMH, BLVRB, BOP1, BPHL, BPNT1, BPNT2, BRIP1, BSG, BTD, BTF3, BTF3L4, BUB3, BUD23, BYSL, BZW1, BZW2, C1QBP, C1S, C6, CA11, CA2, CA4, CA7, CAB39, CACYBP, CAD, CALCOCO2, CALM1, CALR, CALU, CAND1, CANT1, CANX, CAP1, CAPG, CAPN1, CAPN2, CAPNS1, CAPRIN1, CAPS, CAPZA1, CAPZA2, CAPZB, CARHSP1, CARM1, CARS1, CASP6, CAT, CAVIN2, CBX3, CBX5, CCAR1, CCAR2, CCDC47, CCL28, CCN2, CCN3, CCT2, CCT3, CCT4, CCT5, CCT6A, CCT7, CCT8, CD109, CD2AP, CD36, CD9, CDC20, CDC23, CDC37, CDC42, CDC73, CDH1, CDK1, CDK5RAP3, CDKL3, CDO1, CELF2, CEP152, CEP164, CEP192, CFAP46, CFI, CFL1, CGN, CHCHD3, CHD4, CHGA, CHID1, CHIT1, CHMP1A, CHMP4B, CHORDC1, CHP1, CHST14, CHST4, CISD1, CISD2, CKAP4, CKAP5, CKB, CLCN3, CLDN4, CLDN6, CLDN8, CLIC1, CLIC4, CLINT1, CLNS1A, CLPTM1, CLPX, CLTA, CLTC, CLU, CLUH, CMPK1, CNBP, CNDP1, CNDP2, CNOT9, CNP, CNPY2, COA3, COASY, COBLL1, COG3, COG7, COL12A1, COMMD3, COMTD1, COPA, COPB1, COPB2, COPE, COPG1, COPS2, COPS3, COPS4, COPS5, COPS6, COPS8, COPZ1, CORO1B, COTL1, COX4I1, COX5A, COX5B, COX6B1, COX7A2, COX7A2L, COXFA4, CP, CPNE3, CPOX, CPQ, CPSF6, CPVL, CRABP1, CREG1, CRK, CROCC, CRPPA, CRTAP, CRYL1, CRYZ, CS, CSAD, CSDE1, CSE1L, CSNK2A1, CSNK2A2, CSNK2B, CST3, CSTF2, CTBP1, CTBS, CTH, CTNNA1, CTNNA2, CTNNB1, CTNND1, CTPS1, CTSA, CTSB, CTSC, CTSD, CTSF, CTSL, CTSS, CTSZ, CUL3, CUL4B, CUTA, CXADR, CYB5B, CYB5R3, CYC1, CYCS, CYP11A1, CYP17A1, CYP19A1, CYP51A1, DAB2, DAD1, DAG1, DAP3, DARS1, DAZAP1, DBI, DBNL, DBT, DCAKD, DCPS, DCTN1, DCTN2, DCTN3, DCTN4, DCXR, DDB1, DDI2, DDOST, DDRGK1, DDT, DDX1, DDX17, DDX21, DDX27, DDX39B, DDX3X, DDX42, DDX5, DDX6, DECR1, DEGS1, DERA, DERL1, DFFA, DHCR24, DHCR7, DHDH, DHFR, DHODH, DHPS, DHRS11, DHRS7, DHX15, DHX29, DHX9, DIABLO, DIPK2A, DKC1, DLAT, DLD, DLST, DNAAF5, DNAH9, DNAI4, DNAJA1, DNAJA2, DNAJA3, DNAJB1, DNAJB11, DNAJC11, DNAJC2, DNAJC3, DNAJC7, DNAJC8, DNAJC9, DNASE2, DNM1L, DNM2, DNPEP, DOHH, DPCD, DPH1, DPM1, DPM3, DPP3, DPP7, DPY30, DRG1, DSC2, DSG2, DSP, DSTN, DTYMK, DYNC1H1, DYNC1LI1, DYNC1LI2, DYNLL2, DYNLRB1, EBP, ECH1, ECHDC1, ECHDC3, ECHS1, ECI2, ECM1, ECM2, ECPAS, EDC4, EEA1, EEF1A1, EEF1B2, EEF1D, EEF1E1, EEF1G, EEF2, EEF2K, EFNA1, EFTUD2, EHD1, EHD4, EIF1AX, EIF1B, EIF2A, EIF2B1, EIF2B2, EIF2B4, EIF2S1, EIF2S3, EIF3A, EIF3B, EIF3D, EIF3E, EIF3F, EIF3G, EIF3H, EIF3I, EIF3J, EIF3K, EIF3L, EIF3M, EIF4A1, EIF4A2, EIF4A3, EIF4B, EIF4E, EIF4E2, EIF4G1, EIF4G2, EIF4H, EIF5, EIF5A, EIF5B, EIF6, ELAC2, ELAVL1, ELOB, EMC2, EMD, EML2, ENDOG, ENO1, ENOSF1, ENPP1, ENPP2, EPB41, EPCAM, EPHX2, EPPK1, EPRS1, EPS15, EPS15L1, ERG28, ERGIC3, ERH, ERLIN1, ERMP1, ERO1A, ERP29, ERP44, ESD, ESRP1, ESYT1, ESYT2, ETF1, ETFA, ETFB, ETHE1, EWSR1, EXOSC3, EXOSC4, EZR, F11R, F2, F5, FABP3, FABP5, FADS1, FADS2, FAF2, FAH, FAM120A, FAM3C, FAM3D, FARSA, FARSB, FASN, FASTKD4, FAU, FBL, FBLN1, FBP1, FBXL6, FDFT1, FDPS, FDX1, FDXR, FEN1, FGA, FH, FIS1, FKBP11, FKBP2, FKBP3, FKBP4, FKBP8, FLII, FLNA, FLNB, FLNC, FLVCR1, FMO1, FN1, FNBP1L, FNTA, FNTB, FPGT, FST, FSTL1, FTCD, FTL, FTSJ3, FUBP1, FUBP3, FUCA1, FUOM, FURIN, FUS, FUT8, FXR1, G3BP1, G3BP2, G6PD, GAA, GALC, GALE, GALK1, GALK2, GALM, GALNS, GALNT1, GALNT2, GALNT4, GALNT7, GALT, GANAB, GAPDH, GAPVD1, GARS1, GART, GAS6, GATAD2B, GBA2, GBE1, GC, GCA, GCDH, GCLM, GCN1, GCNT1, GCNT3, GDA, GDI1, GDI2, GEMIN5, GET3, GFM1, GFPT1, GFUS, GIGYF2, GLA, GLB1, GLB1L, GLG1, GLO1, GLOD4, GLRX, GLRX2, GLRX3, GLRX5, GLT8D1, GLTP, GLUD1, GLUL, GM2A, GMDS, GMFB, GMPPA, GMPPB, GMPR, GMPS, GNA11, GNAI2, GNAI3, GNAS, GNB1, GNB2, GNE, GNL3L, GNPDA1, GNS, GOLGA2, GOLPH3, GOLPH3L, GOLT1B, GORASP2, GOSR1, GOT1, GOT2, GPD1L, GPD2, GPHN, GPI, GPM6A, GPRC5A, GPS1, GPX1, GPX2, GPX3, GPX4, GRB2, GRHPR, GRN, GRPEL1, GRSF1, GSN, GSPT1, GSR, GSS, GSTA1, GSTA3, GSTM3, GSTZ1, GTF2B, GTPBP4, GUK1, GUSB, GYG1, H1-2, H1-3, H1-4, H1-5, H2AC12, H2AX, H2AZ2, H2BC6, H3C1, H3C11, HACL1, HADH, HADHA, HADHB, HAL, HARS1, HAT1, HBB, HDAC1, HDDC3, HDGF, HDHD2, HDLBP, HEATR1, HEBP1, HECTD4, HELB, HERPUD1, HEXA, HEXB, HGS, HIBADH, HIBCH, HIF1AN, HIGD1A, HIGD2A, HINT1, HK1, HK2, HM13, HMBS, HMGA1, HMGB1, HMGB2, HMGCL, HMGCS1, HMOX1, HNRNPA0, HNRNPA1, HNRNPA2B1, HNRNPA3, HNRNPAB, HNRNPC, HNRNPD, HNRNPDL, HNRNPF, HNRNPH1, HNRNPH3, HNRNPK, HNRNPL, HNRNPM, HNRNPR, HNRNPU, HNRNPUL2, HOOK2, HPDL, HPRT1, HRG, HS1BP3, HSD17B1, HSD17B10, HSD17B12, HSD17B14, HSD17B4, HSD17B7, HSD3B2, HSP90AA1, HSP90AB1, HSP90B1, HSPA13, HSPA1A, HSPA2, HSPA4, HSPA5, HSPA6, HSPA8, HSPA9, HSPB1, HSPB6, HSPBP1, HSPD1, HSPG2, HSPH1, HTATIP2, HTRA1, HUWE1, HYOU1, IAH1, IARS1, IARS2, IDE, IDH1, IDH2, IDH3A, IDH3B, IDH3G, IDI1, IDS, IDUA, IER3IP1, IFI30, IGF2BP1, IGF2BP3, IGF2R, IGFBP2, IGFBP7, IGSF8, IL17F, ILF2, ILF3, IMMT, IMP3, IMPA1, IMPDH2, INHBA, INHBB, IPO11, IPO4, IPO5, IPO7, IPO9, IQGAP1, IRF3, ISOC2, IST1, ISYNA1, ITCH, ITGA6, ITGB1, ITPA, ITPRID2, IVNS1ABP, JCHAIN, JMJD6, JUP, KARS1, KATNAL2, KCTD17, KDM4C, KHDRBS1, KHSRP, KIAA2013, KIF13B, KIF20A, KIF5B, KIF5C, KPNA1, KPNA2, KPNA3, KPNA6, KPNB1, KRAS, KRT1, KRT13, KRT15, KRT18, KRT19, KRT33B, KRT34, KRT4, KRT6B, KRT7, KRT73, KRT8, KRT81, KTN1, KYAT1, KYAT3, LACTB2, LAMA5, LAMB1, LAMB2, LAMC1, LAMP1, LAMP2, LAMTOR1, LAMTOR2, LAMTOR4, LAP3, LARP1, LARP4, LARP7, LARS1, LASP1, LBR, LCN15, LCN2, LCP1, LDHA, LDHB, LETM2, LGALS1, LGMN, LIMA1, LIN28A, LIPA, LIPG, LIPH, LMAN1, LMAN2, LMNA, LMNB1, LMNB2, LONP1, LPCAT1, LPCAT3, LRBA, LRP2, LRPAP1, LRPPRC, LRRC40, LRRC47, LRRC59, LRRK1, LSM12, LSM2, LSM3, LSM5, LSM8, LSS, LTA4H, LTF, LUC7L, LUC7L3, LY9, LYPLA1, MACF1, MACROH2A1, MAGED2, MAGI3, MALT1, MAMDC4, MAML2, MAN2A2, MAN2B1, MANBA, MANF, MAP2K1, MAP4, MAPK12, MAPK14, MAPK15, MAPK3, MAPKAPK2, MAPRE1, MARS1, MAT2A, MAT2B, MATR3, MAVS, MCCC1, MCCC2, MCM2, MCM3, MCM4, MCM5, MCM6, MCM7, MCMBP, MCU, MDGA2, MDH1, MDH2, ME1, MESD, METAP2, METRNL, MFGE8, MGAT1, MGST1, MGST3, MICOS13, MIF, MINAR2, MINPP1, MIOX, MIPEP, MIX23, MLEC, MME, MMP26, MMS19, MMUT, MOB1A, MOGS, MPC2, MPI, MPP1, MPST, MRI1, MRPL11, MRPL13, MRPL14, MRPL15, MRPL17, MRPL19, MRPL2, MRPL23, MRPL3, MRPL30, MRPL37, MRPL38, MRPL39, MRPL43, MRPL46, MRPS14, MRPS15, MRPS18A, MRPS22, MRPS23, MRPS25, MRPS26, MRPS27, MRPS33, MRPS34, MRPS35, MRPS7, MSH2, MSH6, MSN, MT-ATP6, MT-ATP8, MT-CO2, MTA2, MTCH2, MTDH, MTHFD1, MTHFD2, MTO1, MTPN, MTREX, MTX1, MTX2, MUC4, MVD, MVK, MYBBP1A, MYDGF, MYH9, MYL6, MYLK, MYO6, MYOC, MZB1, NAA10, NAA15, NAA25, NAA50, NACA, NAE1, NAGA, NAGK, NAGLU, NAMPT, NANS, NAP1L1, NAP1L4, NAPA, NAPRT, NARS1, NARS2, NASP, NAXD, NAXE, NCAPG, NCLN, NCSTN, NDFIP1, NDRG1, NDRG2, NDUFA10, NDUFA12, NDUFA13, NDUFA5, NDUFA6, NDUFA7, NDUFA8, NDUFA9, NDUFAB1, NDUFB1, NDUFB10, NDUFB11, NDUFB4, NDUFB5, NDUFB6, NDUFB7, NDUFB9, NDUFS1, NDUFS2, NDUFS3, NDUFS6, NDUFS7, NDUFS8, NDUFV1, NDUFV2, NECTIN2, NEDD4L, NEDD8, NELFB, NEU1, NEU2, NFS1, NGDN, NHERF1, NHLRC3, NID1, NID2, NIFK, NISCH, NLN, NME1, NME2, NMT1, NNT, NOLC1, NONO, NOP2, NOP56, NOP58, NOS2, NOTUM, NPC2, NPEPPS, NPLOC4, NPM1, NPM3, NRBP1, NSDHL, NSF, NSFL1C, NSUN2, NSUN5, NT5C2, NT5DC1, NT5DC3, NTN4, NUCB1, NUCB2, NUCKS1, NUCLEOLIN, NUDC, NUDCD2, NUDT1, NUDT18, NUDT21, NUDT5, NUDT9, NUMA1, NUP107, NUP205, NUP35, NUP43, NUP85, NUP93, NXN, OAT, OCIAD1, OCIAD2, OCLN, OGDH, OGT, OLA1, OPA1, OSBP, OSBPL2, OSGEP, OSTC, OSTF1, OTOA, OTUB1, OTUD6B, OXA1L, OXCT1, OXSR1, P4HA1, P4HA2, P4HB, PABPC1, PABPC1L, PABPC4, PABPN1, PACSIN2, PADI2, PAFAH1B2, PAFAH1B3, PAICS, PAIP1, PAK1, PAK2, PALLD, PAM, PAM16, PANK3, PAPLN, PAPSS2, PAQR8, PARK7, PARP1, PATL1, PBDC1, PC, PCBP1, PCBP2, PCCB, PCK2, PCNA, PCYOX1, PCYT2, PDCD10, PDCD5, PDCD6, PDCD6IP, PDCL3, PDE12, PDE4DIP, PDGFRB, PDGFRL, PDHA1, PDHB, PDHX, PDIA3, PDIA4, PDIA5, PDIA6, PDLIM5, PDS5A, PDXDC1, PDXK, PEBP1, PEBP4, PELP1, PEPD, PES1, PEX11G, PEX14, PFAS, PFDN1, PFDN2, PFKP, PFN1, PGAM1, PGD, PGK1, PGLS, PGM1, PGM2, PGM3, PGP, PGRMC1, PHB1, PHB2, PHGDH, PIGR, PIN4, PIP4K2C, PIR, PITPNA, PITPNB, PITRM1, PKDCC, PKM, PKP2, PLA2G2A, PLA2G7, PLAA, PLBD2, PLCD1, PLD3, PLEC, PLET1, PLG, PLIN3, PLOD1, PLOD3, PLP2, PLPBP, PLS1, PLTP, PMM2, PMPCA, PMPCB, PODN, POFUT2, POLD2, POLDIP2, POLR2A, POLR2C, POLR2E, POR, PPA1, PPA2, PPAT, PPIA, PPIB, PPID, PPIF, PPM1B, PPM1G, PPOX, PPP1CA, PPP1CB, PPP1CC, PPP1R7, PPP2R1A, PPP2R1B, PPP2R2A, PPP2R5D, PPP3CA, PPP4C, PPP4R3A, PPP6C, PPP6R3, PPT1, PRCP, PRDX1, PRDX2, PRDX3, PRDX5, PRDX6, PREP, PRKAR2A, PRKCA, PRKCSH, PRMT1, PRMT5, PROS1, PRPF19, PRPF6, PRPF8, PRPS1, PRPS2, PRPSAP1, PRPSAP2, PRRC1, PRSS23, PRSS8, PRUNE1, PRXL2A, PSAP, PSAT1, PSMA1, PSMA2, PSMA3, PSMA4, PSMA5, PSMA6, PSMA7, PSMB1, PSMB2, PSMB3, PSMB4, PSMB5, PSMB6, PSMC1, PSMC2, PSMC3, PSMC4, PSMC5, PSMC6, PSMD1, PSMD11, PSMD12, PSMD13, PSMD14, PSMD2, PSMD3, PSMD4, PSMD5, PSMD6, PSMD7, PSMD8, PSMD9, PSME1, PSME2, PSME3, PSMG1, PSMG3, PSPC1, PTBP1, PTBP3, PTGES, PTGES2, PTGES3, PTGFRN, PTGS2, PTP4A2, PTRH2, PTRHD1, PTS, PUDP, PUF60, PUM3, PUS1, PUS7, PXDN, PYGB, PYGL, QARS1, QDPR, QRSL1, QSOX1, RAB10, RAB11B, RAB14, RAB18, RAB19, RAB1A, RAB1B, RAB25, RAB2A, RAB4A, RAB5B, RAB5C, RAB6A, RAB7A, RAB8A, RABAC1, RABGGTA, RABL6, RAC1, RACK1, RAD23A, RAN, RANBP1, RANBP2, RANGAP1, RAP1B, RAP1GDS1, RARS1, RBBP4, RBBP7, RBM3, RBM39, RBM4, RBM47, RBM8A, RBMX, RBP4, RCC1, RCC2, RCL1, RDH11, RDH12, RDX, REEP5, REEP6, RER1, REXO2, RFC4, RGN, RHEB, RHOC, RHOG, RMDN3, RNASET2, RNF114, RNH1, RPA1, RPF2, RPL10, RPL10A, RPL12, RPL13, RPL13A, RPL14, RPL15, RPL18, RPL18A, RPL19, RPL22, RPL22L1, RPL23, RPL24, RPL26, RPL27, RPL27A, RPL28, RPL29, RPL3, RPL30, RPL31, RPL32, RPL34, RPL35, RPL35A, RPL36, RPL36A, RPL36AL, RPL38, RPL39, RPL4, RPL5, RPL6, RPL7, RPL7A, RPL8, RPL9, RPLP0, RPLP1, RPLP2, RPN1, RPN2, RPS10, RPS11, RPS12, RPS13, RPS14, RPS15, RPS15A, RPS16, RPS17, RPS18, RPS19, RPS2, RPS20, RPS21, RPS23, RPS24, RPS25, RPS26, RPS27, RPS27A, RPS28, RPS29, RPS3, RPS3A, RPS5, RPS6, RPS7, RPS8, RPS9, RPSA, RRBP1, RRM1, RRM2, RRP12, RRS1, RSL1D1, RSU1, RTCB, RTN3, RTRAF, RUVBL1, RUVBL2, S100A10, S100A11, S100A16, SAE1, SAFB, SAMM50, SAR1A, SAR1B, SARNP, SARS1, SARS2, SBDS, SCAMP3, SCARB2, SCD, SCFD1, SCN2A, SCO1, SCO2, SCP2, SCPEP1, SCYL1, SDCBP, SDCCAG8, SDF4, SDHA, SDHB, SEC11C, SEC13, SEC22B, SEC23B, SEC24A, SEC24C, SEC24D, SEC31A, SEC61A1, SEC61B, SEC62, SEC63, SELENOI, SEMA3B, SEMA3G, SEPHS1, SEPTIN11, SEPTIN2, SEPTIN7, SEPTIN8, SEPTIN9, SERBP1, SERPINA3, SERPINA6, SERPINB1, SERPINB11, SERPINB6, SERPINB9, SERPINC1, SERPINE1, SERPINF2, SERPING1, SERPINH1, SET, SF1, SF3A1, SF3A2, SF3A3, SF3B1, SF3B2, SF3B3, SF3B4, SFN, SFPQ, SGPP1, SGSH, SGTA, SH3BGRL3, SH3GL2, SHMT1, SHMT2, SHTN1, SKIC8, SKP1, SLC12A7, SLC16A1, SLC17A5, SLC22A11, SLC25A11, SLC25A13, SLC25A24, SLC25A3, SLC25A4, SLC25A5, SLC25A6, SLC29A1, SLC2A1, SLC2A3, SLC34A2, SLC35A1, SLC36A2, SLC37A2, SLC39A11, SLC3A2, SLC7A8, SLCO4C1, SLIRP, SMC1A, SMC4, SMPD1, SMPDL3B, SMS, SNAP23, SNAP91, SND1, SNRNP200, SNRNP70, SNRPA, SNRPA1, SNRPB, SNRPD1, SNRPD2, SNRPD3, SNRPE, SNU13, SNW1, SNX1, SNX12, SNX2, SNX3, SNX4, SNX5, SNX8, SOAT1, SOD1, SOD2, SOD3, SON, SORD, SPAG7, SPARC, SPCS2, SPCS3, SPINK7, SPINT1, SPOCK2, SPON1, SPP1, SPRYD7, SPTAN1, SPTBN1, SPTBN2, SPTLC1, SPTLC2, SQSTM1, SRI, SRM, SRP14, SRP54, SRP68, SRP72, SRP9, SRPRA, SRPRB, SRRM1, SRRM2, SRRT, SRSF1, SRSF10, SRSF11, SRSF2, SRSF5, SRSF6, SRSF7, SRSF9, SSB, SSR1, SSR3, SSR4, SSRP1, ST13, ST6GAL1, STARD10, STAT1, STC1, STIP1, STMN1, STMN2, STOM, STOML2, STRAP, STT3A, STUB1, STX7, SUB1, SUCLA2, SUCLG1, SUCLG2, SUGT1, SUMO2, SUOX, SUPT16H, SUPV3L1, SURF4, SUSD2, SWAP70, SYNCRIP, SYPL1, TACC1, TACC3, TACSTD2, TAGLN2, TALDO1, TARDBP, TARS1, TAX1BP1, TAX1BP3, TBATA, TBC1D13, TBC1D15, TBCA, TBCB, TCAF2, TCEA1, TCN2, TCP1, TEX10, TF, TFAP2A, TFAP2D, TFG, TFRC, TGM3, THOC2, THOP1, THRAP3, THUMPD1, THY1, TIA1, TIAL1, TIMCC, TIMM13, TIMM23, TIMM44, TIMM50, TIMM8A, TIMP1, TIMP3, TIMP4, TINAGL1, TIPRL, TJP2, TJP3, TKFC, TKT, TLN1, TM7SF2, TM9SF2, TM9SF3, TM9SF4, TMCO1, TMED10, TMED3, TMED4, TMED7, TMED9, TMEM109, TMEM165, TMEM214, TMEM33, TMEM50A, TMOD3, TMPO, TMPRSS2, TMX1, TMX2, TNPO1, TNPO3, TNS3, TOLLIP, TOM1, TOMM22, TOMM40, TOMM70, TOP1, TOP2A, TOR1A, TPD52L1, TPI1, TPM3, TPMT, TPP1, TPP2, TPPP3, TPR, TPT1, TRA2B, TRAP1, TRAPPC3, TRIM16, TRIM28, TRIP13, TRMT112, TRMT61A, TRNT1, TSFM, TSLIG3A, TSN, TSNAX, TSR1, TSTD3P, TTC31, TTC38, TTLL12, TTR, TUBA4A, TUBB, TUBB2A, TUBB4B, TUBB6, TUFM, TWF1, TXN, TXNDC17, TXNDC5, TXNDC9, TXNL1, TXNRD1, TXNRD2, TYMS, U2AF1, U2AF2, U2SURP, UAP1L1, UBA1, UBA2, UBA3, UBAP2, UBAP2L, UBE2C, UBE2D3, UBE2G1, UBE2I, UBE2K, UBE2L3, UBE2M, UBE2T, UBE2V1, UBE4A, UBQLN1, UBR4, UBXN7, UCHL1, UCHL5, UFD1, UFL1, UGDH, UGGT1, UGP2, UHMK1, UHRF1, UMPS, UNC45A, UPB1, UPF1, UPP1, UQCRB, UQCRC1, UQCRC2, UROC1, UROD, USO1, USP10, USP14, USP15, USP39, USP47, USP5, USP7, USP9X, UTP18, UXS1, VAMP3, VAMP8, VAPA, VAPB, VARS1, VAT1, VBP1, VCL, VCP, VDAC1, VDAC2, VDAC3, VIM, VKORC1L1, VMA12, VMO1, VNN1, VNN2, VPS26A, VPS29, VPS35, VPS36, VPS37A, VPS4B, VTA1, VWF, WARS1, WBP2, WDR1, WDR12, WDR13, WDR5, WDR7, WDR77, WFDC2, XPNPEP1, XPO1, XPO7, XRCC1, XYLB, YARS1, YARS2, YBX1, YIF1B, YKT6, YME1L1, YTHDF3, YWHAB, YWHAE, YWHAG, YWHAH, YWHAQ, YWHAZ, ZBED8L, ZC3H14, ZC3H15, ZC3HC1, ZFR, ZNF326, ZP3, ZPR1, ZW10

Column: 41598_2022_19958_MOESM4_ESM.xlsx-9_All_prot_Emb_vs_EV-All_prot_EV; 41598_2022_19958_MOESM4_ESM.xlsx-15_uEVs_protei_vs_other_species-Equine_uEVs_proteins_after_filtering; 41598_2022_19958_MOESM3_ESM.xlsx-2_All_quantified_proteins-Eca_Gene_symbol
Caption: least 50% of the miRNAs in the UF are packed in uEVs (Supplementary data **S4**)  Supplementary Information 4
Genes (888): A2M, A4GALT, ABCG2, ABHD14A, ABHD14B, ABI1, ABRACL, ACE, ACO1, ACP5, ACTB, ACTC1, ACTG1, ACTN1, ACTN4, ACTR2, ACTR3, ACY1, ADA, ADAM10, ADAM15, ADAM9, ADGRG2, ADK, AEBP1, AHCY, AHCYL1, AHNAK, AHSG, AIDA, AK1, AKR1A1, AKR1B1, ALB, ALDH1A1, ALDH1L1, ALDH3B1, ALDH9A1, ALDOA, ALPL, ANO6, ANPEP, ANXA1, ANXA11, ANXA13, ANXA2, ANXA3, ANXA4, ANXA5, ANXA6, ANXA7, AP1G1, AP2A2, AP2B1, APOA1, APOA2, APOA4, APOC2, APPL2, APRT, AQP1, ARF1, ARF4, ARF6, ARHGAP18, ARHGAP27, ARHGDIA, ARHGEF15, ARL13B, ARL15, ARL3, ARPC1A, ARPC1B, ARPC2, ARPC3, ARRDC1, ATIC, ATOX1, ATP13A3, ATP1A1, ATP1B1, ATP6AP1, ATP6AP2, ATP6V0A1, ATP6V0A4, ATP6V0D1, ATP6V1A, ATP6V1B2, ATP6V1C2, ATP6V1D, ATP6V1E1, ATP6V1F, ATP6V1G1, ATP6V1H, ATP8A1, ATP9A, B2M, B3GALNT1, B3GAT3, B3GNT2, B3GNT6, B3GNT7, B3GNT8, B4GALNT2, B4GALT1, B4GALT3, B4GALT4, B4GALT5, BAIAP2, BAIAP2L1, BANF1, BASP1, BCAS1, BLVRB, BMP1, BROX, BSPRY, BTD, C1GALT1C1, C1QTNF12, C1R, C1S, C4BPA, CA11, CAB39, CALM1, CALR, CAND1, CANT1, CAP1, CAPN1, CAPN5, CAPN7, CAPNS1, CAPS, CAPZA1, CAPZB, CASP6, CAT, CCL28, CCM2, CCN2, CCT2, CCT3, CCT4, CCT5, CCT6A, CCT7, CCT8, CD109, CD200, CD2AP, CD55, CD63, CD81, CD9, CDC42, CDC50A, CDH1, CDKL3, CELSR1, CFB, CFI, CFL1, CHGA, CHMP1A, CHMP2A, CHMP2B, CHMP3, CHMP4B, CHMP5, CHST14, CKB, CLDN23, CLDN3, CLDN8, CLIC1, CLIC4, CLIC6, CLTA, CLTC, CLU, CMPK1, CNDP2, CNN3, CNP, COBL, COL4A5, COPA, COPB2, COPG1, CORO1B, COTL1, CP, CPD, CPN1, CPNE1, CPNE2, CPNE3, CRACD, CRB3, CRIP1, CRIP2, CRK, CRKL, CSE1L, CSNK1G3, CSNK2A1, CSNK2B, CSRP1, CSRP2, CTSA, CTTN, CUTA, CYBRD1, CYFIP1, CYSRT1, DAG1, DBI, DCHS1, DDAH2, DDT, DDX39B, DEFB1, DGKA, DIP2B, DIPK2A, DNAJA1, DNAJA2, DNAJB6, DNAJC5, DOCK9, DOP1B, DPP4, DPYSL2, DPYSL3, DPYSL5, DSTN, DYNC1H1, DYNC1I2, DYNC1LI1, DYNC1LI2, DYNC2H1, DYNLL1, ECM2, EEA1, EEF1A1, EEF1G, EEF2, EFNA1, EFR3A, EHD1, EHD4, EIF4A2, EIF5A, EMB, ENG, ENO1, ENPEP, ENPP1, ENPP2, ENPP3, ENTPD2, ENTPD6, EPCAM, EPRS1, EPS8, EPS8L1, EPS8L2, ERP44, ESD, EVPL, EZR, F3, F5, FAM20C, FAM3A, FASN, FBLN7, FDPS, FERMT2, FGA, FGB, FGG, FGL2, FLNA, FLNB, FLOT1, FLOT2, FN1, FOLR1, FOLR2, FREM1, FRK, FSTL4, FURIN, G6PD, GALK1, GALNT10, GALNT11, GALNT2, GALNT4, GALNT7, GANAB, GAPDH, GAS6, GC, GCLC, GCNT1, GCNT3, GDI1, GDI2, GFPT1, GGT1, GIPC1, GLG1, GLIPR2, GLO1, GLOD4, GLT8D1, GLTP, GM2A, GNA11, GNA13, GNAI1, GNAI2, GNAI3, GNAQ, GNAS, GNB1, GNB2, GNB4, GNG10, GNG12, GNG5, GNG7, GNPTG, GOLPH3, GPD1L, GPI, GPLD1, GPM6A, GPRC5A, GPRC5B, GPRC5C, GPX1, GPX4, GRB2, GRB7, GRK5, GRN, GSN, GSR, GSTM3, HBB, HEXB, HINT1, HNRNPH1, HNRNPK, HNRNPU, HPN, HPRT1, HRAS, HS3ST1, HS6ST1, HSD11B2, HSP90AA1, HSP90AB1, HSP90B1, HSPA13, HSPA1A, HSPA2, HSPA4, HSPA5, HSPA8, HSPB1, HSPB6, HSPH1, HTRA1, HYOU1, IDH1, IFI30, IGFBP6, IGSF8, IL1R1, INHBA, INHBB, IQGAP1, IQGAP2, ISOC1, IST1, ITCH, ITFG1, ITGB1BP1, ITM2B, JCHAIN, JUP, KATNAL2, KCTD12, KIAA1549, KIF5B, KLC4, KPNB1, KRAS, KRIT1, KRT19, KRT8, LAMA3, LAMP1, LAMP2, LAP3, LASP1, LCN2, LCP1, LDHA, LDHB, LGALS3, LGALS3BP, LGI3, LIN7C, LIPA, LIPG, LMAN2, LMTK2, LPAR3, LRG1, LRRC57, LTA4H, LY6G6C, LYN, LZTFL1, MAL2, MAN1A1, MAN1A2, MAN2A1, MAN2A2, MAN2B1, MANBA, MAPK1, MARCKS, MARCKSL1, MBTPS1, MDH1, MFGE8, MGAT1, MGAT2, MIF, MINPP1, MME, MMP26, MOB1A, MPDZ, MSN, MTHFD1, MUC1, MUC16, MUC4, MUC5B, MUC6, MVB12A, MVB12B, MVP, MYH10, MYH14, MYH9, MYL6, MYO1B, MYO1C, MYO1D, MYO1E, MYO5A, MYO6, MYOF, NAGK, NANS, NAP1L1, NAPA, NAPG, NAXE, NCKAP1, NECTIN2, NEU1, NF2, NHERF1, NHERF2, NIBAN2, NME1, NME2, NOTUM, NPNT, NQO2, NRAS, NSF, NT5E, NTN4, NUCB1, NUDT2, OAS1, OLFM4, OLFML2A, OLFML2B, OSCP1, OSTF1, OTOA, OTUB1, OXSR1, P4HB, PACSIN2, PACSIN3, PADI2, PAFAH1B1, PAFAH1B2, PAFAH1B3, PAICS, PAK2, PALS1, PAM, PAPLN, PARD6B, PARK7, PATJ, PCBP1, PCBP2, PCSK5, PDCD10, PDCD6, PDCD6IP, PDE6D, PDGFRL, PDIA3, PDLIM1, PDXK, PEBP1, PEBP4, PEF1, PFKL, PFKP, PFN1, PFN2, PGAM1, PGD, PGK1, PGLS, PGM1, PGM2, PGRMC1, PHGDH, PI4KA, PIGR, PKDCC, PKM, PLA1A, PLA2G2A, PLA2G2C, PLCB1, PLCB3, PLCD1, PLEKHB2, PLG, PLOD1, PLOD2, PLOD3, PLP2, PLPP1, PLS1, PLS3, PLTP, PMM2, PODN, POFUT2, PON3, PPA1, PPIA, PPIB, PPID, PPL, PPP1CA, PPP1CB, PPP1R16B, PPP2R1A, PPP2R2A, PPP3CA, PRDX1, PRDX2, PRDX5, PRDX6, PRELP, PRKACA, PRKAG1, PRKAR2A, PRKCD, PRNP, PROCR, PROM1, PROM2, PROS1, PRSS23, PRSS8, PRXL2A, PSAP, PSCA, PSMA2, PSMA4, PSMA5, PSMA6, PSMA7, PSMB1, PSMB3, PSMC1, PSMC2, PSMC3, PSMC4, PSMC5, PSMD2, PSME1, PSME2, PTGES3, PTGR1, PTPN14, PTPRJ, PXDN, PYGL, QSOX1, QSOX2, RAB10, RAB11B, RAB14, RAB18, RAB1A, RAB21, RAB23, RAB25, RAB27B, RAB2A, RAB35, RAB3B, RAB3D, RAB5B, RAB5C, RAB6A, RAB7A, RAB8A, RAB8B, RAC1, RACK1, RALA, RALB, RAN, RAP1A, RAP1B, RAP2C, RARS1, RBP4, RDX, RFFL, RHOA, RHOC, RHOG, RIPOR1, RP2, RPGR, RPL10, RPL10A, RPL14, RPL15, RPL18, RPL18A, RPL19, RPL23, RPL26, RPL27, RPL27A, RPL3, RPL30, RPL32, RPL35, RPL4, RPL6, RPL7, RPL7A, RPL8, RPLP0, RPLP1, RPS11, RPS13, RPS16, RPS18, RPS2, RPS25, RPS26, RPS27A, RPS3, RPS3A, RPS5, RPS6, RPS7, RPS8, RPS9, RRAS, RRAS2, RUVBL1, RUVBL2, S100A10, S100A11, S100A13, S100A14, S100A16, S100A2, S100A6, S100G, SCAMP2, SCGB1A1, SCN2A, SCNN1A, SCNN1G, SCPEP1, SDCBP, SDCBP2, SDF4, SELENOP, SEMA3G, SEMA4B, SEPTIN2, SEPTIN7, SEPTIN9, SERINC2, SERPINA6, SERPINB1, SERPINB11, SERPINB6, SERPINB9, SERPINC1, SERPINF1, SERPING1, SH3GL1, SHANK2, SHMT1, SIDT1, SKP1, SLC11A2, SLC15A1, SLC16A1, SLC18A2, SLC2A1, SLC2A3, SLC34A2, SLC36A2, SLC37A2, SLC39A2, SLC44A2, SLC44A4, SLC6A14, SLCO1A2, SLIT2, SLK, SMIM22, SMPD1, SMPDL3B, SMS, SNAP23, SNX18, SNX2, SNX5, SOD1, SOD3, SORL1, SPINK7, SPON2, SPTAN1, SPTBN1, SRC, SRI, SRPRA, ST13, ST3GAL1, ST3GAL6, ST6GAL1, ST6GAL2, STAMBP, STAT1, STC1, STK24, STK25, STK26, STMND1, STOM, STX11, STX3, STX7, STXBP2, SYPL1, SYTL1, SYTL4, TACSTD2, TAGLN2, TARS1, TBC1D10A, TC2N, TCN2, TCP1, TES, TGFB2, TGM2, THOP1, THY1, TIMP1, TIMP3, TKFC, TKT, TLR2, TMBIM1, TMEM132A, TMPRSS2, TMSB4X, TOLLIP, TOM1, TOM1L1, TOM1L2, TOR1A, TPI1, TPM1, TPM3, TPMT, TPP1, TPPP3, TPRN, TRAF7, TRPV6, TSG101, TSPAN1, TSPAN14, TSPAN6, TSPAN8, TTC38, TTC7A, TTC7B, TTYH3, TUBA1A, TUBB, TUBB4B, TWF1, TXN, TXNDC17, UBA1, UBE2D2, UBE2V2, UEVLD, UGP2, UNC5CL, USP6NL, UXS1, VAMP8, VASP, VAT1, VCAN, VCL, VCP, VILL, VMO1, VNN1, VNN2, VPS25, VPS28, VPS35, VPS37B, VPS37C, VPS4A, VPS4B, VTA1, VTCN1, VTN, VWF, WARS1, WBP2, WDR1, WDR54, WFDC2, XPNPEP1, XPO1, YES1, YKT6, YWHAB, YWHAE, YWHAG, YWHAH, YWHAQ, YWHAZ, ZNF185

Column: 41598_2022_19958_MOESM4_ESM.xlsx-9_All_prot_Emb_vs_EV-574_Common_elements_in_Allprot_EVs_All_prot_Em
Caption: least 50% of the miRNAs in the UF are packed in uEVs (Supplementary data **S4**)  Supplementary Information 4
Genes (534): A2M, A4GALT, ABCG2, ABHD14A, ABHD14B, ABRACL, ACO1, ACP5, ACTB, ACTC1, ACTG1, ACTN1, ACTN4, ACTR2, ACTR3, ACY1, ADAM15, ADK, AEBP1, AHCY, AHNAK, AHSG, AKR1A1, AKR1B1, ALB, ALDH1A1, ALDH9A1, ALDOA, ANXA1, ANXA11, ANXA2, ANXA3, ANXA4, ANXA5, ANXA6, ANXA7, AP1G1, AP2A2, AP2B1, APOA1, APRT, ARF1, ARF4, ARF6, ARHGAP18, ARHGDIA, ARL15, ARL3, ARPC1B, ARPC2, ARPC3, ATIC, ATOX1, ATP1A1, ATP1B1, ATP6AP2, ATP6V0A4, ATP6V0D1, ATP6V1A, ATP6V1B2, ATP6V1C2, ATP6V1D, ATP6V1E1, ATP6V1G1, ATP6V1H, B2M, B3GAT3, B3GNT7, B4GALT1, B4GALT3, B4GALT4, B4GALT5, BASP1, BLVRB, BTD, C1S, CA11, CAB39, CALM1, CALR, CAND1, CANT1, CAP1, CAPN1, CAPNS1, CAPS, CAPZA1, CAPZB, CASP6, CAT, CCL28, CCN2, CCT2, CCT3, CCT4, CCT5, CCT6A, CCT7, CCT8, CD109, CD2AP, CD9, CDC42, CDH1, CDKL3, CFI, CFL1, CHGA, CHMP1A, CHMP4B, CHST14, CKB, CLDN8, CLIC1, CLIC4, CLTA, CLTC, CLU, CMPK1, CNDP2, CNP, COPA, COPB2, COPG1, CORO1B, COTL1, CP, CPNE3, CRK, CSE1L, CSNK2A1, CSNK2B, CTSA, CUTA, DAG1, DBI, DDT, DDX39B, DIPK2A, DNAJA1, DNAJA2, DSTN, DYNC1H1, DYNC1LI1, DYNC1LI2, ECM2, EEA1, EEF1A1, EEF1G, EEF2, EFNA1, EHD1, EHD4, EIF4A2, EIF5A, ENO1, ENPP1, ENPP2, EPCAM, EPRS1, ERP44, ESD, EZR, F5, FASN, FDPS, FGA, FLNA, FLNB, FN1, FURIN, G6PD, GALK1, GALNT2, GALNT4, GALNT7, GANAB, GAPDH, GAS6, GC, GCNT1, GCNT3, GDI1, GDI2, GFPT1, GLG1, GLO1, GLOD4, GLT8D1, GLTP, GM2A, GNA11, GNAI2, GNAI3, GNAS, GNB1, GNB2, GOLPH3, GPD1L, GPI, GPM6A, GPRC5A, GPX1, GPX4, GRB2, GRN, GSN, GSR, GSTM3, HBB, HEXB, HINT1, HNRNPH1, HNRNPK, HNRNPU, HPRT1, HSP90AA1, HSP90AB1, HSP90B1, HSPA13, HSPA1A, HSPA2, HSPA4, HSPA5, HSPA8, HSPB1, HSPB6, HSPH1, HTRA1, HYOU1, IDH1, IFI30, IGSF8, INHBA, INHBB, IQGAP1, IST1, ITCH, JCHAIN, JUP, KATNAL2, KIF5B, KPNB1, KRAS, KRT19, KRT8, LAMP1, LAMP2, LAP3, LASP1, LCN2, LCP1, LDHA, LDHB, LIPA, LIPG, LMAN2, LTA4H, MAN2A2, MAN2B1, MANBA, MDH1, MFGE8, MGAT1, MIF, MINPP1, MME, MMP26, MOB1A, MSN, MTHFD1, MUC4, MYH9, MYL6, MYO6, NAGK, NANS, NAP1L1, NAPA, NAXE, NECTIN2, NEU1, NHERF1, NME1, NME2, NOTUM, NSF, NTN4, NUCB1, OSTF1, OTOA, OTUB1, OXSR1, P4HB, PACSIN2, PADI2, PAFAH1B2, PAFAH1B3, PAICS, PAK2, PAM, PAPLN, PARK7, PCBP1, PCBP2, PDCD10, PDCD6, PDCD6IP, PDGFRL, PDIA3, PDXK, PEBP1, PEBP4, PFKP, PFN1, PGAM1, PGD, PGK1, PGLS, PGM1, PGM2, PGRMC1, PHGDH, PIGR, PKDCC, PKM, PLA2G2A, PLCD1, PLG, PLOD1, PLOD3, PLP2, PLS1, PLTP, PMM2, PODN, POFUT2, PPA1, PPIA, PPIB, PPID, PPP1CA, PPP1CB, PPP2R1A, PPP2R2A, PPP3CA, PRDX1, PRDX2, PRDX5, PRDX6, PRKAR2A, PROS1, PRSS23, PRSS8, PRXL2A, PSAP, PSMA2, PSMA4, PSMA5, PSMA6, PSMA7, PSMB1, PSMB3, PSMC1, PSMC2, PSMC3, PSMC4, PSMC5, PSMD2, PSME1, PSME2, PTGES3, PXDN, PYGL, QSOX1, RAB10, RAB11B, RAB14, RAB18, RAB1A, RAB25, RAB2A, RAB5B, RAB5C, RAB6A, RAB7A, RAB8A, RAC1, RACK1, RAN, RAP1B, RARS1, RBP4, RDX, RHOC, RHOG, RPL10, RPL10A, RPL14, RPL15, RPL18, RPL18A, RPL19, RPL23, RPL26, RPL27, RPL27A, RPL3, RPL30, RPL32, RPL35, RPL4, RPL6, RPL7, RPL7A, RPL8, RPLP0, RPLP1, RPS11, RPS13, RPS16, RPS18, RPS2, RPS25, RPS26, RPS27A, RPS3, RPS3A, RPS5, RPS6, RPS7, RPS8, RPS9, RUVBL1, RUVBL2, S100A10, S100A11, S100A16, SCN2A, SCPEP1, SDCBP, SDF4, SEMA3G, SEPTIN2, SEPTIN7, SEPTIN9, SERPINA6, SERPINB1, SERPINB11, SERPINB6, SERPINB9, SERPINC1, SERPING1, SHMT1, SKP1, SLC16A1, SLC2A1, SLC2A3, SLC34A2, SLC36A2, SLC37A2, SMPD1, SMPDL3B, SMS, SNAP23, SNX2, SNX5, SOD1, SOD3, SPINK7, SPTAN1, SPTBN1, SRI, SRPRA, ST13, ST6GAL1, STAT1, STC1, STOM, STX7, SYPL1, TACSTD2, TAGLN2, TARS1, TCN2, TCP1, THOP1, THY1, TIMP1, TIMP3, TKFC, TKT, TMPRSS2, TOLLIP, TOM1, TOR1A, TPI1, TPM3, TPMT, TPP1, TPPP3, TTC38, TUBB, TUBB4B, TWF1, TXN, TXNDC17, UBA1, UGP2, UXS1, VAMP8, VAT1, VCL, VCP, VMO1, VNN1, VNN2, VPS35, VPS4B, VTA1, VWF, WARS1, WBP2, WDR1, WFDC2, XPNPEP1, XPO1, YKT6, YWHAB, YWHAE, YWHAG, YWHAH, YWHAQ, YWHAZ

Column: 41598_2022_19958_MOESM4_ESM.xlsx-9_All_prot_Emb_vs_EV-383_Elements_only_in_Allprot_EVs
Caption: least 50% of the miRNAs in the UF are packed in uEVs (Supplementary data **S4**)  Supplementary Information 4
Genes (354): ABI1, ACE, ADA, ADAM10, ADAM9, ADGRG2, AHCYL1, AIDA, AK1, ALDH1L1, ALDH3B1, ALPL, ANO6, ANPEP, ANXA13, APOA2, APOA4, APOC2, APPL2, AQP1, ARHGAP27, ARHGEF15, ARL13B, ARPC1A, ARRDC1, ATP13A3, ATP6AP1, ATP6V0A1, ATP6V1F, ATP8A1, ATP9A, B3GALNT1, B3GNT2, B3GNT6, B3GNT8, B4GALNT2, BAIAP2, BAIAP2L1, BANF1, BCAS1, BMP1, BROX, BSPRY, C1GALT1C1, C1QTNF12, C1R, C4BPA, CAPN5, CAPN7, CCM2, CD200, CD55, CD63, CD81, CDC50A, CELSR1, CFB, CHMP2A, CHMP2B, CHMP3, CHMP5, CLDN23, CLDN3, CLIC6, CNN3, COBL, COL4A5, CPD, CPN1, CPNE1, CPNE2, CRACD, CRB3, CRIP1, CRIP2, CRKL, CSNK1G3, CSRP1, CSRP2, CTTN, CYBRD1, CYFIP1, CYSRT1, DCHS1, DDAH2, DEFB1, DGKA, DIP2B, DNAJB6, DNAJC5, DOCK9, DOP1B, DPP4, DPYSL2, DPYSL3, DPYSL5, DYNC1I2, DYNC2H1, DYNLL1, EFR3A, EMB, ENG, ENPEP, ENPP3, ENTPD2, ENTPD6, EPS8, EPS8L1, EPS8L2, EVPL, F3, FAM20C, FAM3A, FBLN7, FERMT2, FGB, FGG, FGL2, FLOT1, FLOT2, FOLR1, FOLR2, FREM1, FRK, FSTL4, GALNT10, GALNT11, GCLC, GGT1, GIPC1, GLIPR2, GNA13, GNAI1, GNAQ, GNB4, GNG10, GNG12, GNG5, GNG7, GNPTG, GPLD1, GPRC5B, GPRC5C, GRB7, GRK5, HPN, HRAS, HS3ST1, HS6ST1, HSD11B2, IGFBP6, IL1R1, IQGAP2, ISOC1, ITFG1, ITGB1BP1, ITM2B, KCTD12, KIAA1549, KLC4, KRIT1, LAMA3, LGALS3, LGALS3BP, LGI3, LIN7C, LMTK2, LPAR3, LRG1, LRRC57, LY6G6C, LYN, LZTFL1, MAL2, MAN1A1, MAN1A2, MAN2A1, MAPK1, MARCKS, MARCKSL1, MBTPS1, MGAT2, MPDZ, MUC1, MUC16, MUC5B, MUC6, MVB12A, MVB12B, MVP, MYH10, MYH14, MYO1B, MYO1C, MYO1D, MYO1E, MYO5A, MYOF, NAPG, NCKAP1, NF2, NHERF2, NIBAN2, NPNT, NQO2, NRAS, NT5E, NUDT2, OAS1, OLFM4, OLFML2A, OLFML2B, OSCP1, PACSIN3, PAFAH1B1, PALS1, PARD6B, PATJ, PCSK5, PDE6D, PDLIM1, PEF1, PFKL, PFN2, PI4KA, PLA1A, PLA2G2C, PLCB1, PLCB3, PLEKHB2, PLOD2, PLPP1, PLS3, PON3, PPL, PPP1R16B, PRELP, PRKACA, PRKAG1, PRKCD, PRNP, PROCR, PROM1, PROM2, PSCA, PTGR1, PTPN14, PTPRJ, QSOX2, RAB21, RAB23, RAB27B, RAB35, RAB3B, RAB3D, RAB8B, RALA, RALB, RAP1A, RAP2C, RFFL, RHOA, RIPOR1, RP2, RPGR, RRAS, RRAS2, S100A13, S100A14, S100A2, S100A6, S100G, SCAMP2, SCGB1A1, SCNN1A, SCNN1G, SDCBP2, SELENOP, SEMA4B, SERINC2, SERPINF1, SH3GL1, SHANK2, SIDT1, SLC11A2, SLC15A1, SLC18A2, SLC39A2, SLC44A2, SLC44A4, SLC6A14, SLCO1A2, SLIT2, SLK, SMIM22, SNX18, SORL1, SPON2, SRC, ST3GAL1, ST3GAL6, ST6GAL2, STAMBP, STK24, STK25, STK26, STMND1, STX11, STX3, STXBP2, SYTL1, SYTL4, TBC1D10A, TC2N, TES, TGFB2, TGM2, TLR2, TMBIM1, TMEM132A, TMSB4X, TOM1L1, TOM1L2, TPM1, TPRN, TRAF7, TRPV6, TSG101, TSPAN1, TSPAN14, TSPAN6, TSPAN8, TTC7A, TTC7B, TTYH3, TUBA1A, UBE2D2, UBE2V2, UEVLD, UNC5CL, USP6NL, VASP, VCAN, VILL, VPS25, VPS28, VPS37B, VPS37C, VPS4A, VTCN1, VTN, WDR54, YES1, ZNF185
